Gene lists read by software from the paper's tables and supplementary files (Rummagene). Names were converted to human gene symbols, whatever the organism studied; row order is not kept.

Genes (12): TIGIT IKZF2 CD69 IL7R TNFRSF4 ENTPD1 CTLA4 TNFRSF18 NT5E ICOS CD4 FOXP3
Column: biomedicines-13-01173.nxml-Table_1-Phenotypic_Markers

Paper: PMC12108874
